Paper: PMC11774881
Gene lists read by software from the paper's tables and supplementary files (Rummagene). Names were converted to human gene symbols, whatever the organism studied; row order is not kept.

Column: fnins-18-1517601.nxml-Table_2-Bioactive_factor
Genes (11): BDNF, CAT, EGF, GSN, IGF1, IL10, IL4, MANF, PF4, SOD1, VEGFA
